Gene lists read by software from the paper's tables and supplementary files (Rummagene). Names were converted to human gene symbols, whatever the organism studied; row order is not kept.

Genes (5): SCN5A, KCNJ2, CACNA1C, KCNE2, KCNH2
Column: v1.xml--Syndrome

Genes (7): KCNE2, KCNQ1, KCNJ2, CACNA1C, KCNE1, SCN5A, KCNH2
Column: v1.xml--Gene

Paper: PMC3021512
